Gene lists read by software from the paper's tables and supplementary files (Rummagene). Names were converted to human gene symbols, whatever the organism studied; row order is not kept.

Genes (29): FGF3 RAD51 CREBBP PIK3R2 KMT2C NOTCH1 KMT2D BAP1 PIK3CA FGF4 RB1 PTEN KMT2B CDKN2B HLA-B FAT1 EP300 CCND1 TP53 FGF19 B2M TERT HLA-C ARID1A NOTCH4 LTB CDKN2A FBXW7 HLA-A
Column: 43018_2025_1004_MOESM3_ESM.xlsx-Supplementary_Table_11-Supplementary_Table_11_Progression-free_survival_according_to_genomic_alterations; 43018_2025_1004_MOESM3_ESM.xlsx-Supplementary_Table_12-Supplementary_Table_12_Overall_survival_according_to_genomic_alterations

Genes (176): SBDS EP300 JARID2 PHOX2B SMARCB1 EBF1 SETD7 HOXD11 PTPN11 TLE1 FLT3 ESR1 ARID4A SMARCD2 KMT2A FOXO3 ARID1B SETD6 PTPN2 ARID3C SETD1A SMARCC2 ARAP3 HOXA3 MAPK3 NR4A3 EZH2 BCL11A ARID5A CALR FOXP1 TET1 PGR KLF6 CRKL BCL6 ID3 ETV4 NCOA3 KLF2 KDR EED HOXA11 SMARCA2 CYFIP1 BRD4 SETDB2 NF1 EIF1AX DNMT3A ARHGAP26 FLI1 ZFP36L2 DNMT3B TET2 TLE3 KMT2B SETD5 SF3B2 PPARG HOXA13 MAP3K6 RAF1 SUZ12 NCOR1 IRS1 GATA1 ARAF GFI1 SMARCD3 DDX3X SMARCD1 RUNX2 SF3B1 FLT1 TET3 DNAJC21 RASGEF1A NCOA4 ARID5B AR SMARCC1 CEBPA RUNX1 MAP3K13 PRPF8 NCOR2 NSD3 SOS1 KMT5A SMARCA4 TFE3 HIF1A KLF5 KBTBD4 MBD6 PTPN13 NKX3-1 ERF ELF3 CTCF EP400 ETV6 FOXA1 ARID3A EGR1 CBFB GATA3 HDAC4 BCORL1 DDX41 DHX15 KMT2C IKZF1 HOXA9 SETD4 FOXL2 TLE4 ELP1 CREBBP KLF3 CDK8 DROSHA ETS1 SETD2 NSD1 ARID1A TLE2 BRD9 ZFHX3 MEN1 SRP72 GAB1 NKX2-1 GATA6 POU5F1 EZH1 ARID2 RARA IKZF3 DNMT1 POU2F1 ARFRP1 KLF4 NFE2L2 PLCG1 GATA2 ARHGEF28 SYF2 PTPN6 FOXF1 HNF1A HOXD13 CNOT9 ARHGEF12 MAP3K7 ERBIN KEAP1 ARID4B ZFP36L1 RAC2 BCOR HOXB13 RAB40A PTPN1 ARHGAP35 CARM1 ERG DICER1 WDR74 FLT4 KMT2D FOXO1 PRSS8 CITED2 FOXR2
Column: 43018_2025_1004_MOESM3_ESM.xlsx-Supplementary_Table_15-Supplementary_Table_15_Genes_associated_with_curated_mutational_pathways

Genes (149): CIITA BRAF SH2B3 STAT5B SOCS1 TYK2 DPF2 CD79B SMARCE1 LYN TEK ERBB3 SRC EPHB2 KRAS MAPK1 FGF6 H3C2 IRF2 EPHA3 PDGFRB MAP2K2 H3C14 CBLC CD70 MST1R JAK1 MET FGF3 ERBB4 FGFR1 VEGFA RET BMI1 WASF1 B2M CD79A IL6ST FGF4 CBL ELANE ACTL6B CSF1R FGF14 ZDHHC19 TRAF2 ROS1 MYD88 BTK TRAF3 HLA-B STAT2 GNAS TRRAP NRG1 MPL FGFR3 PTCH1 CXCR4 KLHL6 TRAF7 MECOM ALK ERBB2 NTRK1 MALT1 KDM6A IGF1R CD28 MAP2K4 TLR4 HGF PDGFB MAP2K7 EPHA7 RAC1 YES1 NFKBIE ATRX BCL10 STAT6 PLCB4 EGFR GNA11 WASF2 HRAS TRAF5 CD36 CD274 RIT1 H3C3 SYK FGF10 AGTR2 DPF1 AXL CSF3R NTRK2 ACTL6A RASA2 FGFR4 IRF8 STAT5A EMSY RASA1 DPF3 NRAS LCK CBLB HLA-A TNF SUFU GLI1 STAT1 EPHB1 JAK3 TNFRSF14 STAT3 H1-5 MFHAS1 BRD7 LTK PDGFRA H3-3A TNFAIP3 MAP3K1 SMO JAK2 GNAQ IGF2R IRF4 MAP2K1 DDR1 H3-3B KIT WAS GLI2 KDM5C CD58 EPHA5 FGF19 WASF3 FGF23 CARD11 FGFR2 STAT4 HLA-C DDR2 PAK5
Column: 43018_2025_1004_MOESM3_ESM.xlsx-Supplementary_Table_15-Unnamed_1

Genes (138): EXT1 ACVR2A LDLRAP1 KANSL1 TGFBR2 CHD2 SLC29A1 PIK3C3 SLC1A2 ETNK1 FANCL IDH1 PHGDH STK11 RAD51 CHD4 CYP17A1 PIK3CB SDHD RHEB CTPS1 XPC TSC1 NQO1 PPP4R2 SMAD4 MLH1 DPYD MUTYH NBN PTEN ERCC2 DCK ACVR1 MLH3 RAD52 FANCC SDHA MYCL FANCB PARP2 RECQL BARD1 FANCE XRCC2 MSH6 CHEK2 MTOR DCTD XRCC1 MRE11 SLC2A9 RICTOR FANCF ERCC3 FH ABCB1 PIK3C2G BLM SMAD3 MYCN FANCM PARP1 PIK3R3 AKT2 SMAD2 CYP1A1 MGA MSH2 PIK3CA ERCC5 PIK3CG CHD8 SDHB ACVR2B MAX VHL CHD1 CYP2D6 ABCG2 XRCC3 CHD6 ITPKB RAD51B ASXL1 ATR CHD9 ABHD5 POLE IDH2 MYC RAD21 RAD51C FANCD2 RAD51D BMPR2 LEPROTL1 FANCI MSH3 RECQL4 AKT1 MTHFR SNCAIP ATM PIK3R2 PPP2R2A GNA13 CHD3 PREX2 RPTOR FANCA CHEK1 BRCA2 CDK12 POLG SNX25 ASXL2 BRCA1 AKT3 TSC2 EXT2 INPP4B ERCC4 RAD50 POLD1 PIK3R1 PALB2 BAP1 SDHC FANCG ACVR1B NT5C2 BMPR1A RAD54L BRIP1 PARP3 POLE2 PMS2
Column: 43018_2025_1004_MOESM3_ESM.xlsx-Supplementary_Table_15-Unnamed_2

Genes (119): NOTCH2 RIMS1 RHOA GRIN2A NOTCH3 RB1 SRCAP CDKN1A LRP5 APC2 FSHR TBC1D12 ALDOA EPHA2 SFRP4 PLEKHS1 CCND2 PRKCI PRXL2A POT1 CUX1 AMER1 RNF43 FUBP1 CCDC107 TDG MAML2 NOTCH4 TCF7L2 BRCC3 WRN PTPRB AURKA PIM1 CDK4 ANKRD26 NOTCH1 ADGRB3 AXIN2 RNF169 U2AF2 ADGRG6 SMUG1 DKK3 CDKN2C PMS1 NUP214 MBD4 CDKN2A FRS2 XPO1 TP53BP1 CRBN GSK3B FBXO11 NUP93 CUL4A CCNB3 FBXW7 MYO3A SGK1 APC PLCG2 SAMD9L CCNE1 CDKN1B ROBO2 NSD2 SLX4 ZRSR2 SFRP2 RSPO3 TERT AURKB CCND3 CTNNA1 AKAP9 POLR2D DKK4 LEF1 CIC ALPK2 CDC42 CDK6 CUL4B GSTP1 NCKAP1L THBS1 NCKAP1 LRP6 LZTR1 SPOP PXDNL MDM2 PRKD1 UBE2K NTHL1 U2AF1 CDA CDKN2B TBL1XR1 CTNNB1 SARAF IRS2 AXIN1 CSNK1A1 NAV3 MDM4 SFRP1 DKK2 THSD7B ROBO1 DKK1 BRK1 PRKD2 ABL1 STMN2 CCND1 SLIT2
Column: 43018_2025_1004_MOESM3_ESM.xlsx-Supplementary_Table_15-Unnamed_3

Genes (114): RXRA SOX2 RPL22 MYOD1 SAMD9 MEF2C THAP12 PAX5 TAF1L STAG1 BIRC3 MGA OTX2 PTPRT LATS1 PAX6 AFDN SRSF2 PCBP1 WT1 SS18 BCL3 NPM1 CASP8 FAT4 ING1 CDC25C MED1 CTNND2 RBM10 FAS BTG1 APAF1 BCLAF1 MED12 NUMA1 NF2 AJUBA PRIM2 ABI3 YAP1 TENT5C MCL1 MN1 CDC27 BIRC2 EPPK1 SPEN SETDB1 STAG2 SMC1A BCL7B PPP2R1A SMC3 CDH1 MITF COQ6 NAF1 FAT2 TCF12 SOX9 PHF10 ZMYM4 BCL2 PAX3 ZNF471 PPP6C FADD LATS2 RPL5 BCL7A ZNF750 RBBP6 MYB TP53 PHF6 TP63 BCL2L1 FAT1 TCF4 PRDM1 NR2F2 SETBP1 TBX3 MEF2B QKI TAF1 ABI2 CDH11 MED16 PTPRD BCL11B CYFIP2 TP73 PKD1 NIPBL EPCAM TCF3 BCL2L11 PPM1D ZNF143 ZIC1 BCL7C ZNF292 ZMYM3 ABI1 BCL9L DAXX TBR1 BCL2L12 SOX10 PBRM1 UBR5 PAX8
Column: 43018_2025_1004_MOESM3_ESM.xlsx-Supplementary_Table_15-Unnamed_4

Genes (26): HLA-B HLA-A KMT2B TP53 B2M BAP1 LTB PIK3R2 FAT1 RAD51 NOTCH1 PTEN TGFBR2 HLA-C FBXW7 CDKN2B NOTCH4 ARID1A CDKN2A TERT EP300 CREBBP RB1 KMT2D KMT2C PIK3CA
Column: 43018_2025_1004_MOESM4_ESM.xlsx-Fig_4-Unnamed_0

Paper: PMC12380617
